Paper: PMC12328564
Source: Rummagene, which extracts columns of genes from supplementary tables. Genes are given as human symbols even where the study used another organism, and not in the table's order.

Column: 41598_2025_Article_13868.nxml-Table_3-Gene
Genes (14): ASPA, DCHS2, DYRK2, EBF4, ELOVL2, GALNTL6, HTR2A, OTUD7A, PCDH9, PDZD2, RNF220, SPEG, STXBP5, TM4SF1

Column: 41598_2025_Article_13868.nxml-Table_4-Gene
Genes (7): CALD1, GPR88, HTR2A, NXN, SENP7, TM4SF1, TMEM9B
